Gene lists read by software from the paper's tables and supplementary files (Rummagene). Names were converted to human gene symbols, whatever the organism studied; row order is not kept.

Genes (35): SPP1 AGER SFTPA1 AQP4 B3GNT3 SFTPA2 COL3A1 PEBP4 SPINK1 CYP4B1 SFTPD CLEC3B MMP1 MARCO UBE2C UPK3B HBB COL1A1 CEACAM5 FCN3 CRABP2 HBA2 CTHRC1 MDK CLDN18 CP CAV1 S100P HMGB3 PYCR1 SFTPC FABP4 MCEMP1 WIF1 SCGB1A1
Column: jtd-15-06-3054.pdf-2-Type

Paper: PMC10323588
